Paper: PMC12647882
Source: Rummagene, which extracts columns of genes from supplementary tables. Genes are given as human symbols even where the study used another organism, and not in the table's order.

Column: 41467_2025_65421_MOESM4_ESM.xlsx-Supplementary_Data_2-Unnamed_7
Genes (276): RACK1 FABP1 VPREB3 CCL3L1 TPSAB1 SPI1 CTSE HMGN2 SOD3 MYL9 SARAF ALOX5 SELE HPGDS IGFBP5 NFKBIZ ALOX5AP C1QB HLA-DQB1 ELF3 KRT19 C1QA IL32 PCSK1N MGP DUT PRAP1 RAMP3 APOA1 SERPING1 CLDN7 STMN1 MUC6 LY86 VWA5A GNG11 SLC24A3 FBLN1 TM4SF1 IRF8 CSF1 PSCA GNLY LTB PCLAF CXCL8 SPOCK2 TAGLN CD3E TPM2 SERPINA1 CD79B TK1 SPINK1 CD37 PLAUR COL15A1 LUM GZMB RPS20 LCN2 CD3D S100A8 C1QC CD19 TPSD1 CD3G FCRLA HLA-DRA IGFBP7 C1S TNFRSF13C TYMS LEPROTL1 IL1B LGALS4 CD9 CST7 COL3A1 MS4A2 TUBA1B FYN NTS ANP32B TCF4 COL1A1 HLA-DPA1 CRIP2 RRM2 APOC1 MAOB ENG LYZ CCL3 SERPINB3 CXCL5 LTF LTC4S KRT18 PGC S100A14 KLRB1 SERPINF1 POSTN PTGS1 FCER1G CXCR4 DNAJB1 VWF MEF2C KRT8 DUSP2 CA2 C6orf58 HSPA1A MKI67 LCK TUBB COL4A1 PRR4 PARP1 IRAG2 SPRY1 REG1A H1-5 RPL21 CALD1 SERPINE1 VSIG2 TOP2A COXFA4L3 ATP5MG KIT CXCL13 SAT1 CALCRL SMIM14 EPAS1 SOD2 S100A9 GATA2 IGLL5 TYROBP ACTA2 GZMK EVL AIF1 RGS5 ANXA1 MUCL3 HLA-DMB COTL1 CD2 H4C3 CD7 NAMPT PHGR1 HNRNPA1 NKG7 IL7R COL4A2 HDC A2M CLDN4 HLA-DQA1 APOD ASS1 MUC1 TCL1A SPARCL1 CCL4 CCL5 COL1A2 IGFBP6 UBE2C ACKR1 BANK1 HMGN1 H2AC13 LMNA HYAL2 HMGB2 SFRP2 GZMA CD83 RAMP2 RARRES2 CFD IL1R2 G0S2 PECAM1 EGFL7 AREG CYSTM1 KRT17 ADAM28 HCST MS4A1 APOE TFF2 CLU CCN2 SLC18A2 PRF1 CD74 H3-3A CD52 PTTG1 TFF1 H1-4 H2AZ2 ANPEP JCHAIN FTL CTSB REG3A RGS13 CXCL14 C19orf33 CLDN3 PRSS23 REG4 TSPAN8 LY9 LIPF HMGB1 RHEX MDK CENPF TFF3 CORO1A AGR2 GKN1 SPINK4 CPA3 SPARC TIMP1 NUSAP1 CD79A CAPN8 RPS27 CD8A S100P HSPG2 MFAP4 DCN IL33R FTH1 ACTB PTPRC CD320 MSMB RPL27A SOCS1 CLDN18 CTSG GKN2 HLA-DPB1 GLUL NHERF2 COL6A2 H2AZ1 CLDN5 VIM HLA-DRB1 CCL4L2 BPIFB1 EPCAM IL1RN TPSB2 MUC5AC LGALS3 PLVAP PFN1 UBE2S BCL2A1

Column: 41467_2025_65421_MOESM5_ESM.xlsx-Supplementary_Data_3-Unnamed_7
Genes (229): RPL38 DUSP2 RBPJ UCP2 FOXP3 FURIN CCL4 IL17A SOX4 CD40LG TBC1D4 FABP5 S100B VPS37B AOAH CXCR6 FOSB GZMM IL7R MAGEH1 PDCD1 TSHZ2 TNFRSF4 CST7 CCL4L2 SPRY1 LAG3 HSPA1A HSP90AA1 RPS6 CD55 CACYBP TYROBP LITAF CD7 SELL RPL27A LAPTM5 ZFP36L2 PTPN13 PLIN2 CXCL13 CCL3L1 ICOS RACK1 KLRD1 RPL34 HLA-DPB1 CTLA4 CD8B CH25H LAT2 CCR6 FCER1G PABPC1 CMC1 TMEM167A CD63 CTSW HOPX IL4I1 KLRG1 ENTPD1 ITPR1 AREG CRTAM CCL5 RPL3 PTMS EFHD2 RGS1 DNAJB4 KLF2 CLIC3 AUTS2 CD200 LEF1 DNAJB1 GZMB CD74 LYST FKBP4 MYBL1 DNAJA1 RPL9 IL6ST HSPB1 NR3C1 TAGAP ADGRG1 RPS3A ALOX5AP ITGA1 PRF1 FOS GZMA KLRF1 PHLDA1 RPL36A TSPYL2 DUSP4 ZEB2 RPL7 NEU1 METRNL XCL2 OSTF1 BAG3 IL1R2 SMCO4 ADAM19 SPOCK2 RPL13A CCR7 JUN PLEK FCGR3A CARD16 CD8A ICA1 TOB1 BATF PTGER4 CD160 RPL32 SPON2 FGFBP2 KLRB1 TCF7 CCL20 MATK SESN1 RORA ITM2A TNFSF8 NAP1L4 CD27 EGR1 TMIGD2 TXK IL2RA HLA-DPA1 ELMO1 S100A4 RPS8 RPS20 MT1E KLRC3 KRT81 S1PR5 RPL31 HLA-DRB5 IL2RB HSPH1 SAT1 GABARAPL1 TNFRSF25 LTB RPL21 MYOM2 CLDND1 HSPE1 GNLY GSTP1 TNFRSF18 GPR183 TIAM1 HSPD1 SRRT HLA-DRA TNFSF9 KRT86 DNPH1 G0S2 HAVCR2 SAMD3 KIR2DL4 CD247 NMB CCL3 ITGAE KLRC1 RPS18 RHOB TIGIT GZMK NUDT16 ITM2C NR4A1 SERPINH1 PBXIP1 SH2D1B MAP3K8 ZNF683 HLA-DQA1 CTSC ITGB2 TOX2 LIMS1 HLA-DRB1 LHFPL6 GZMH CAPG ZNRF1 RUNX2 NKG7 HSPA8 LAIR2 FKBP5 XCL1 GK ANKRD28 TNF HSPA6 CORO1B YWHAQ HSPA1B VCAM1 PRR5 MGAT4A IL32 SH2D1A TNFRSF9 CTSH ZFAND2A SLC16A3 S100A6 IFNG RPS29

Column: 41467_2025_65421_MOESM6_ESM.xlsx-Supplementary_Data_4-Unnamed_6
Genes (157): IRAG2 TUBB PSAP CD83 CORO1A UBC CFL1 MT2A MYO1E RPL39 RPS23 LGALS1 ZNF331 HSP90AA1 UBE2C DUT SELENOK TK1 JCHAIN HSPA6 ACTG1 LCP1 HLA-DQA1 XBP1 TIMP1 BANK1 CXCR4 FCER2 ABRACL RGS1 ARHGAP24 ZFP36L2 RPS25 TXNIP LMO2 CREB3L2 AFF3 HLA-DRB5 JPT1 SELENOM CD37 ACTB SELENOS RFTN1 RPS21 RAN ERN1 TMSB10 RPS27 HLA-DRB1 SELL ARPC2 HMGB1 TSC22D3 RPS29 PFN1 PCLAF BACH2 HMGN2 TXNDC11 HSPH1 HNRNPA1 ANKRD28 TEX14 TCL1A SSR4 BTG1 SLC25A5 CD72 PLPP5 SPCS2 RPS28 RPS12 HOPX YBX3 HLA-DPA1 PTTG1 GPR183 H3-3A TNFSF9 ADAM28 H1-10 CD69 HERPUD1 RGS13 ANP32B CD74 ELL2 RPL11 PARP1 HMGN1 FOXP1 ST6GAL1 BASP1 LOC102723407 LTB RPL18A SLC2A3 MZB1 DUSP5 FKBP2 TUBA1B NUSAP1 RAPGEF1 SEC61G MT1X SPINK2 PELI1 H2AZ1 HLA-DPB1 NR4A2 CCL3 MEF2B TFF1 QPCT TNFRSF17 SAMSN1 HSP90B1 NIBAN3 PKM ATP5MG HMGB2 ARPC1B LIMD2 FNDC3A FKBP11 DEK FNDC3B SERF2 TNFRSF13B RPS14 MARCKSL1 IGLL5 LAPTM5 PRDM1 CD52 PRDX1 STMN1 HLA-DRA RPL30 GAPDH SLC7A5 TUBB4B H4C3 DNAJB9 MYDGF CCL4 RPLP2 SUB1 SRGN HLA-A FCRL1 PABPC4 RPL34 MANF DDIT4 RCSD1

Column: 41467_2025_65421_MOESM7_ESM.xlsx-Supplementary_Data_5-Unnamed_6
Genes (261): EREG COXFA4L3 TSPO NSMCE1 RNASE1 CXCL2 RPL27A FCGR2B HLA-DRB5 IL6 TREM2 RAB9A PLA2G7 SELENOP F13A1 CD69 MXD1 ACSL1 MS4A7 ACP5 CXCL3 CSF3 LGALS3 FTH1 INSIG1 PPIF GRSF1 CCL4L2 LGALS2 MT1F PLD4 PTPRCAP SDS CCDC50 MT1X SMPD3 OLR1 LAD1 CD74 MAFB CCL3 CD163 TCL1A CCL22 ATP1B3 CPD CXCL5 UBD GPR183 SYNGR2 VWA5A CD68 CXCR3 FN1 LIPA PROK2 RIPOR2 THBD HLA-DRA LTC4S CSTB NAMPT LAMP3 TUBA1A PLTP IRF7 CD1C SLCO2B1 JCHAIN MS4A4A MS4A6A FPR1 LTB IDO1 MZB1 CTSS CCR7 TIMP1 ANXA6 CPVL SPIB PRDM1 CSF1 S100A9 GPX1 PLEK SERPINF1 TPSAB1 APOBEC3A SPP1 RASSF4 SMCHD1 CALHM6 CXCL1 VCAN HLA-DQB1 CCL18 IL1A RHOB DNASE1L3 S100A4 FSCN1 CST3 PLD3 TXN CCL3L1 ITM2C FCGR3B APOE GGTA1 AQP9 PPP1R14B YBX3 CSF3R SLC40A1 HDC BACE2 MMP12 MCEMP1 PRDX1 LYVE1 CD300E MT1G LDLRAD4 HLA-DMA LGMN OSM MIF PELI1 CXCL8 TPSB2 CFD C12orf75 S100B FOLR2 CCL2 TREM1 C1QC IVNS1ABP STAB1 BIRC3 CCL4 RETN SLC24A3 LSP1 APOC1 GPNMB C1orf122 GATA2 KIT ANXA2 FCGRT MT1H HCAR3 PTGS1 CAMK1D A2M ATF3 CPA3 DUSP5 PPBP FCN1 MT1E CTSL IL1R2 S100A8 TSPAN13 FCER1A CTSB MS4A2 FTL TPSD1 ARHGAP26 CTSZ C1QB HLA-DQA2 PPA1 HLA-DRB1 CXCR4 STXBP2 GZMB PTGDS CSF2RA UPP1 GADD45A KIF2A HBEGF SOD2 HPGDS TMEM176B MARCKSL1 HLA-DMB PLAC8 G0S2 HLA-DQA1 IRF8 S100A12 LILRA4 CSTA CSF1R MAOB IL1B SGK1 TUBA1B FGL2 LAPTM4A PGA3 MMP9 IRF4 CCL20 RHEX CRIP1 TGFBI IFI27 HLA-DPB1 ARL4C CMTM2 CST7 THBS1 CD1E SEL1L3 SLC18A2 MRC1 SCT CCL24 EBI3 ZNF331 CD9 PKIB SLC39A8 PDE4B RAMP1 PDK4 RNF149 MT2A ANXA1 C1QA IL33R IL1RN FABP5 CLIC3 TCF4 LMNA CCL19 CD86 IFITM2 CLEC10A SOCS1 CTSD CCL17 CERS6 DAB2 LYZ HERPUD1 CTSC IFITM1 NLRP3 HLA-DPA1 CLU HPGD DAPP1

Column: 41467_2025_65421_MOESM8_ESM.xlsx-Supplementary_Data_6-Unnamed_6
Genes (199): MIF TM4SF1 F3 COL4A2 KCNMB1 HSPA1A TPM1 CXCL12 PDGFRB KLF2 STEAP4 CXCL6 CXCL3 SNCG CHI3L1 ACTG2 GREM1 FBLN2 THBS2 MGP TMEM176B PDGFD HHIP ADH1B AGT CCL19 FN1 MCAM CXCL8 CNN1 ASPN SERPINH1 SORBS2 PLN CSRP1 COL18A1 ENHO POSTN SLPI MT1F FABP4 GAPDH LMOD1 DDIT4 CDKN1A SOX6 MFAP2 DNAJB1 DES COL12A1 RAB31 COX4I2 FABP5 COL8A1 EDIL3 ANGPTL4 ITGBL1 C7 FRZB SFRP4 SMTN SULF1 BCAM MYH11 IGFBP3 NPNT MT1X PTN ARHGDIB CRIP1 NRGN CCDC80 ID3 PI16 MMP3 EPAS1 PDLIM3 IGF1 MFAP5 MAP1B PLAU IL24 ECRG4 TNXB WFDC1 TMEM176A HSPA6 ENPP2 PDGFRA DCN CCN1 PI15 TMEM158 GSN ADIRF FLNA CXCL5 APOD COL4A1 HIGD1B MGST1 MYLK G0S2 CTSC NRARP MYO1B C3 MYL9 MT1A COXFA4L3 PDLIM1 TIMP3 GPNMB HOPX HSPA1B DSTN DMD GJA4 MYOC SFRP1 PRUNE2 WNT4 DEFB1 LPP GADD45B TINAGL1 HTRA3 CCL21 CXCL1 CSF3 PHLDA3 MT2A BGN COL7A1 SFRP2 TRPA1 PCDH7 NSG1 PTCH1 FTH1 FBLN1 PCSK7 IGFBP7 MT1E HSD17B2 HSD17B6 IGFBP6 CTHRC1 RGS16 EMID1 IGFBP5 CCL11 PLA2G2A SORBS1 INHBA COL1A1 EFEMP1 ADM CLU RGS5 LTBP1 MMP1 CST1 CRABP2 ADAMTS1 MMP19 PLAT NOTCH3 CCL26 PTGDS NRG1 SLC16A3 CD36 IGFBP2 CXCL14 RERGL PLAC9 ACTA2 TPM2 SPARCL1 CCN5 CFD OGN CKB CCN2 LSP1 CLEC3B COXFA4L2 MT1M TAGLN COL23A1 ID4 SOD2 WFDC2 RARRES1 ISLR CSRP2 SAA1 ITGA8

Column: 41467_2025_65421_MOESM9_ESM.xlsx-Supplementary_Data_7-Unnamed_6
Genes (169): FBXL7 MFAP2 PLPP1 APOD MECOM AKAP12 NTS PKHD1L1 RPL12 PMEPA1 EBF1 INSR NPC2 CAVIN2 TEX14 GRB10 ICAM1 PPFIBP1 DDIT4 CD74 MT1E TSC22D1 PDE4D MMRN1 PXDN EFNB2 LIPF LTBP4 ELMO1 ITM2B SEMA3G IGFBP3 SELP HSPA1A PDGFB CCND1 RPS6 SRP14 CD36 S100A4 NNMT PGC TFF3 TIMP3 RPLP0 ELN FLT4 TMEM88 PROX1 PGF CA4 MAGI1 ACKR1 PTPRM RPL34 BTNL9 PLCB1 TFPI TIMP1 CCL14 TAGLN HLA-DPA1 PKP4 GJA4 NR2F2 MADCAM1 GSN PCSK5 RPL26 GYPC BGN COL12A1 DUSP23 FBLN5 NHERF2 COL15A1 PDPN ACTB ANGPT2 FABP4 PLVAP VWA1 LDB2 EFEMP1 TMEM176A PAEP PRSS23 ST6GALNAC3 NALF1 LYVE1 COLEC12 APLNR POSTN HEY1 GJA5 PTPRG SPP1 DKK3 LRMDA RBP7 C2CD4B SAT1 PGA3 EFNA5 RGCC PPA1 NUDT4 MT-ND6 FSCN1 SELE APLN LAMA4 RBP1 ARL15 ADIRF MCAM CXCL12 TMEM204 FN1 CCL21 FBLN2 PARD6G IGF2 RPS23 RELN LGALS1 MYL9 SPARC SOD2 ICAM2 HES4 LTB TNFRSF4 PTGDS LIFR ESM1 FABP5 GSE1 TXNIP ENPP2 ALPL IER3 MAML2 TBX1 ANO2 TMEM176B SERPINH1 IGFBP5 SULF1 IL32 DOCK4 STMN1 DEPP1 MT-ATP8 CLU VCAM1 RPS18 RASAL2 COL4A2 SGK1 CALM1 MT1X CPE SRGN COL4A1 CD320 ARL6IP1 CEBPD HLA-DRB1
